Gene lists read by software from the paper's tables and supplementary files (Rummagene). Names were converted to human gene symbols, whatever the organism studied; row order is not kept.

Genes (6): PRC1, CIT, KIF20A, BUB1B, TOP2A, CKS2
Column: 41598_2024_63850_MOESM10_ESM.xlsx-cyan-Unnamed_2

Genes (5): KIF20A, BUB1B, PRC1, CKS2, TOP2A
Column: 41598_2024_63850_MOESM10_ESM.xlsx-cyan-Unnamed_3

Genes (19): RETREG3, PRRG3, ITPRIPL1, GAB3, CHST15, JAM2, GUCY1A1, TIE1, NRP1, ARMCX1, SPOCK2, HOXB6, SPARCL1, CCM2L, NYNRIN, MYO1B, FZD6, KLHL4, PDE9A
Column: 41598_2024_63850_MOESM10_ESM.xlsx-brown-Unnamed_2

Genes (15): TIE1, HOXB6, GUCY1A1, NRP1, KLHL4, ARMCX1, JAM2, FZD6, GAB3, ITPRIPL1, SPOCK2, PRRG3, MYO1B, RETREG3, SPARCL1
Column: 41598_2024_63850_MOESM10_ESM.xlsx-brown-Unnamed_3

Genes (8): FBLN5, COL1A2, JAZF1, ITIH5, SGCE, PTGFRN, COL5A1, CPQ
Column: 41598_2024_63850_MOESM10_ESM.xlsx-red-Unnamed_2

Genes (5): COL1A2, FBLN5, ITIH5, SGCE, JAZF1
Column: 41598_2024_63850_MOESM10_ESM.xlsx-red-Unnamed_3

Genes (6): IFIH1, TRIM21, RTP4, IFIT2, IFI44, IFIT5
Column: 41598_2024_63850_MOESM10_ESM.xlsx-black-Unnamed_2

Genes (30): SERINC3, DPYSL2, UBXN7, SPRED1, TMEM39A, ABCA6, LAMC1, KLF7, LBR, EPS8, CD47, PAN3, SPRY1, GPR137B, NID1, PLSCR4, EBF1, PLEKHA2, PPIL4, GMFB, ANTXR2, AKT3, ZKSCAN8, SLC71A2, ITPRIPL2, LAMA2, ETS1, MOSPD2, AOX1, TGFBR3
Column: 41598_2024_63850_MOESM10_ESM.xlsx-blue-Unnamed_2

Genes (23): LAMC1, TMEM39A, LAMA2, UBXN7, LBR, KLF7, PLEKHA2, NID1, ITPRIPL2, PPIL4, GMFB, SLC71A2, MOSPD2, ETS1, SPRY1, PAN3, CD47, SPRED1, DPYSL2, ZKSCAN8, AOX1, EBF1, SERINC3
Column: 41598_2024_63850_MOESM10_ESM.xlsx-blue-Unnamed_3

Genes (170): ABHD17A, CTBP1, RXRA, PC, SPEG, RNF187, SLC25A34, ARHGEF10L, SHISA4, GNAZ, MACROD1, TPI1, ADSL, HOXD8, GRTP1, CDC34, NPEPL1, BOLA1, ABCD1, MAZ, MBD3, KBTBD12, JSRP1, TECR, ZFP91, ANK1, ZNF219, ZFAND3, CCDC88C, PLEKHM2, KIF1C, TIGD5, MAP7D1, ACTN3, HDGF, TNNC2, NDUFS6, ANKRD9, PKM, HSPB2, MRPS26, FSD2, NF2, FEM1A, FAM174A, PDZRN3, NXN, RABGGTA, GAPDH, PGP, DVL1, TFEB, CACNB1, HS6ST1, CRKL, GPT, DTNBP1, GPC1, IBA57, CCDC92, ALDH4A1, COQ4, FKBP8, CUX1, TNNI2, GPD1, ZNF775, BIN1, ZNRF1, PIP4K2B, PYGM, ACTA1, GATD3, FAM53B, VEGFB, IDH3G, HDLBP, LRP3, TMEM143, SRL, LRRC20, GPI, FGFRL1, FLOT1, UBE2S, CCDC127, EHBP1L1, BTBD6, ORAI1, ANAPC11, GNG7, PAGR1, CCDC124, MZT2B, ATP5F1D, JPH2, ATP2A1, MYBPC2, MYPOP, STK11, TMOD4, FAM78A, INSYN1, TTL, ARMC6, LZTS3, PDE4DIP, NUDT3, CACNG6, VPS51, IVD, CAMK2G, THAP4, UBAC1, STUB1, RPL3L, NDUFA13, OGDH, SIRT2, PLEC, FECH, LINGO1, CACNA1S, WDTC1, MAP3K4, CAND2, TSR3, DYRK1B, BCKDHA, RABL6, PACS2, EVI5L, AK1, FBXW5, SETD3, SCRIB, ZER1, KCNJ12, NFIX, LHPP, TRAK1, FARS2, ASB16, MVB12B, RNPEPL1, ACO2, RYR1, PMPCA, ANKRD23, GAB2, NFKBIL1, LDHD, MYOZ3, ISOC2, ASB10, ATG4D, NDRG2, GET4, SMARCD3, EMC9, LRRC14B, AGAP3, NT5M, CASQ1, KLHL22, NKX6-3, HRAS, AXIN1, COQ9, PDLIM7
Column: 41598_2024_63850_MOESM10_ESM.xlsx-turquoise-Unnamed_2

Genes (135): MRPS26, ACTN3, KBTBD12, GET4, ZFP91, PDLIM7, NFIX, LRP3, GPD1, NFKBIL1, FLOT1, ATP5F1D, ZNRF1, GNAZ, GAPDH, HRAS, CRKL, EMC9, SRL, STK11, SPEG, TIGD5, CACNB1, DVL1, MACROD1, PDZRN3, ZNF219, MYOZ3, TSR3, ISOC2, TTL, ARHGEF10L, NF2, FGFRL1, CCDC127, GPC1, LHPP, TRAK1, NT5M, HDGF, HSPB2, INSYN1, PC, RABGGTA, ACO2, SLC25A34, CASQ1, GAB2, PKM, ZFAND3, NDUFS6, CDC34, MZT2B, TECR, FEM1A, ATG4D, ATP2A1, UBE2S, LRRC20, PAGR1, CAND2, ABHD17A, NKX6-3, GRTP1, SHISA4, CCDC92, COQ9, CCDC88C, ACTA1, NDUFA13, ASB16, TNNI2, HS6ST1, PLEC, PLEKHM2, UBAC1, CTBP1, RYR1, CUX1, MAZ, TFEB, ANKRD9, NUDT3, ANK1, PMPCA, TMOD4, IBA57, FAM53B, NPEPL1, GNG7, PYGM, KIF1C, ANKRD23, ANAPC11, HOXD8, MYPOP, STUB1, TNNC2, EVI5L, ADSL, FKBP8, PIP4K2B, MAP7D1, CAMK2G, PACS2, FBXW5, FAM174A, KCNJ12, JPH2, OGDH, SETD3, ZER1, TPI1, GATD3, VEGFB, FAM78A, RPL3L, KLHL22, FSD2, COQ4, NDRG2, CCDC124, PGP, LZTS3, MBD3, AK1, BIN1, WDTC1, MYBPC2, VPS51, GPT, GPI, CACNA1S, FARS2, MVB12B
Column: 41598_2024_63850_MOESM10_ESM.xlsx-turquoise-Unnamed_3

Paper: PMC11156982
